Paper: PMC11148087 (part 2 of 2)
Gene lists read by software from the paper's tables and supplementary files (Rummagene). Names were converted to human gene symbols, whatever the organism studied; row order is not kept.

Column: 41419_2024_6773_MOESM6_ESM.xlsx-Gene_signature_lists-Supplementary_Table_3_Gene_signature_lists
Genes (163): PLAT, HS6ST2, FOLR1, IL11, CTHRC1, FJX1, GPRC5B, SCARA3, MMP19, SDC4, TNFAIP2, SNTA1, HAS1, PPP1R14B, FHL2, TUBB6, STEAP1B, CXCL14, RIN1, MEGF11, CCL7, CLBA1, TPM2, NIBAN2, ADAMTS12, C1QTNF6, PLOD2, TNC, TUBB2A, SPHK1, FLNC, MTHFD2, CKB, PTGS2, PLA1A, ANGPTL4, CHSY3, CCN2, MTUS2, RASL11B, CH25H, C1orf198, ARHGAP1, CAV3, MYH10, NFIL3, CKAP4, ROR1, ZNF469, JPH2, COL5A2, ADAM8, UCK2, FOSL1, TRPC6, PTCHD4, DYSF, SRM, FSTL3, GFPT2, PLAU, LPIN3, ASIC3, LMOD1, NREP, USP2, NIPAL4, NPW, NR4A2, HK2, AXL, PSAT1, EDN1, LOX, SLC7A6, PLAUR, ALPL, PIM1, GPBAR1, LOXL2, TNFRSF10B, INAVA, CTPS1, FGF23, DMP1, MMP12, ARSI, CNN1, FBLIM1, ACTN1, AOC1, CRLF1, SLIT3, COL15A1, ENTPD7, CDH3, LGALS1, FSTL1, TNFAIP6, CREB3L1, COL1A1, GPR39, FRZB, LMCD1, EREG, SPECC1, ADORA2B, TPM1, SERPINA3, THBS1, ANKRD34A, EMP1, KIF26B, RPP25, STEAP1, HSPB7, ITGA5, BCAT1, LRRC59, DCLK1, COL1A2, RAB15, FOXC2, BDKRB2, PAGR1, SHC4, COL4A1, FKBP11, FKBP10, SEC61A1, MMP3, PHLDB2, ACTA2, VCAN, HAS2, ANKRD1, TIMP1, ILDR2, BDNF, SMARCD3, CHST11, KDELR3, S100A6, TENT5B, TAGLN, AK1, ADAMTS4, CCN3, FBLN2, MICAL2, TMEM119, ADAM12, TNFRSF10D, PALLD, COL12A1, TNFRSF10C, ADARB1, BMPER, TGFB3, LY6D, PPP1R13L, TNFRSF9, GPR176

Column: 41419_2024_6773_MOESM6_ESM.xlsx-Gene_signature_lists-Unnamed_1
Genes (71): DPT, COL4A2, CXCL12, COL22A1, COL4A1, COL5A2, FGG, CCL19, INHBE, LUM, DCN, PRG2, FBN3, FN1, LAMB1, TIMP3, LTBP4, COL2A1, PRELP, EMILIN1, COL18A1, COL16A1, PRG4, ADAMTSL4, ANGPTL6, TGFBI, COL6A6, LGALS4, ELN, FBLN2, FBN1, C1QC, FBLN5, SEMA4D, COL6A1, COL14A1, TNC, COL6A2, C1QB, EGFL7, COL12A1, LTBP1, COL21A1, VTN, MFAP2, SERPINH1, LAMC1, COL6A3, COL1A1, FGA, LAMB2, CTSB, COL28A1, HSPG2, GDF15, TNXB, BGN, COL1A2, FGB, COL10A1, COL4A4, EFEMP1, POSTN, COL5A3, COL3A1, MFAP4, TGM2, NPNT, LAMA5, COL5A1, FRAS1

Column: 41419_2024_6773_MOESM6_ESM.xlsx-Gene_signature_lists-Unnamed_2
Genes (61): PTRH2, SULF2, GM2A, DOCK11, CKAP4, JAM2, GPX8, LOX, AP5S1, GLIPR1, PRCP, PMP22, MMP14, COL8A1, LXN, PDIA3, COL4A1, CD44, LARP6, ODF2L, VGLL3, COL4A2, SCN7A, KDELR3, PLPP5, COL12A1, AEBP1, CTSK, SRGAP1, SERPINE2, RAB31, SVEP1, GPNMB, VCAN, COL1A1, DPYSL3, TIMP1, SH3BGRL3, PTK7, MIS18BP1, LSP1, CYP1B1, MTPN, PLXDC2, GOLM1, FLRT2, HAS2, WDR41, ANK2, DAB2, PRRX1, YWHAG, EGLN3, IKBIP, MCUB, PTGFRN, WWP1, SSR3, ANXA1, SKA2, LTBP2

Column: 41419_2024_6773_MOESM6_ESM.xlsx-Gene_signature_lists-Unnamed_3
Genes (130): DSTN, SSR3, FN1, NR2F2, CAVIN1, PDGFRA, COL8A1, FGF5, FOXF1, EPHA2, CDH11, RUNX1T1, COL1A1, LMNA, ELL2, ANXA5, MYH9, HAND2, VIM, POSTN, CD248, LRP1, CREB3L1, TAGLN, MYL9, TBX3, NRP1, MICAL2, ACTN1, LAMC1, IGFBP4, TPM2, NNMT, TRAM2, FRMD6, FNDC3B, SERPINE1, LOXL1, DCBLD2, HOXB4, ZFHX4, TBX2, BICC1, DKK1, NEDD9, PLOD2, TGFBI, HOXB5, PAPPA, CAV1, FOXL1, CAPN2, AHNAK, HOXB3, EDN1, SERPINH1, ATP8B1, FBN1, TIPARP, RGS4, SDC4, DDR2, MYOF, CRIM1, CSRP1, FAP, UAP1, TGFB2, COL4A1, FHL2, ACTN4, COL5A1, CCN2, CDKN2C, SNAI1, CNIH3, FBLN5, HOXB2, COL4A2, HOXA1, COL1A2, DNMBP, ANXA2, GLS, NFE2L1, RBMS3, DAB2, TWIST2, KLF9, COL6A3, AMIGO2, LOX, ERRFI1, ARHGAP22, PMP22, PLEKHA4, PDGFC, CCDC80, SPARC, SLC38A2, EGFR, FZD4, PCDH18, RAPH1, TNC, NBEAL1, CDC42EP3, TWIST1, WNK4, SNAI2, S100A10, VGLL4, GEM, FOXC2, TRPS1, CALD1, OSR1, THBS1, NT5E, VEGFC, BNC2, GLT8D1, PTX3, SMAD7, ARSJ, PRRX1, CDC42EP2, ITGA3, PDLIM5, PRKG1

Column: 41419_2024_6773_MOESM6_ESM.xlsx-Gene_signature_lists-Unnamed_4
Genes (148): LOXL1, CLCA2, HBB, LRRC17, PDLIM4, IGDCC4, LAMP5, COL3A1, CFH, CTSK, CMA1, CCDC80, FNDC1, TUBB3, BPIFB1, EPHA3, UPK1B, SERPINF1, FDCSP, ACTG2, LTBP2, SERPINB5, WNT10A, FMOD, DOK5, DHRS9, CXCL14, MZB1, EFNB3, MMP11, MMP1, MS4A1, GZMK, CXCL12, FAP, CLEC11A, CD209, LY6D, COL1A2, BHLHE22, TDO2, CCL22, HBA2, DIO2, CD27, CPXM1, THBS2, CST2, FBLN2, CD1C, CERCAM, MXRA5, MMP13, CST1, VTCN1, KRT5, CTSG, MMP7, GABRP, ASPN, CILP, FCRL5, MDK, ISLR, SMOC2, ADRA2A, IGLL5, MFAP2, AEBP1, MEOX1, COL16A1, MB, ADAMTS14, CCL5, ADAMTS16, CHST6, TFAP2A, SFRP2, EYA2, TSHZ2, SACK1A, SERPINE2, SSC5D, HDC, THBS4, MMP10, KIAA1755, GPR87, POSTN, MOXD1, UCHL1, FCER1A, BAAT, CTHRC1, COL17A1, COL10A1, SULF1, DNAJC22, CRISPLD1, CRABP2, TNS4, IGFL2, KRT14, CD79A, IGF1, ALDH1A3, APLNR, PROM1, RGS4, DERL3, POU2AF1, VCAN, COMP, CP, OGN, ITGBL1, SFRP4, LUM, SAMD11, BOC, CXCL13, PODN, TMEM59L, GREM1, CPA3, PRRX2, CPXM2, ECT2L, MMP2, PTGFRN, COL15A1, COL1A1, THY1, PAMR1, CYP24A1, SLAMF7, UGT1A6, NGFR, COL14A1, SLN, SCARA3, SPP1, IGFL1, S100A2, COL5A1, HBA1, FRZB, CCL13

Column: 41419_2024_6773_MOESM7_ESM.xlsx-Gene_list-Gene_list_H3K27ac_down_CHIP-seq
Genes (1156): SEC31A, SNX7, NLRP10, GALK1, PTPRN, CHD4, SLC3A1, JDP2, PPP1R12B, RAD51B, STARD8, JPH2, BAIAP2, CRACDL, ZYX, MTCL1, KAT5, NR2E3, PLEKHA2, KRT17, SH3D19, TANGO6, CDH11, CPA3, SVBP, PDE10A, DOCK2, FPR3, BCR, B3GNT7, NICN1, ZNF596, CDR2L, EED, ALPK2, TEX2, ARHGAP23, PYROXD2, CAST, KRT80, PCDHGC3, TRAM2, EPHB3, LAMB1, BACE1, MYL3, COL4A1, TGIF2-RAB5IF, H3C1, PDLIM7, CASD1, LPP, ABCC1, GLIS1, TMUB1, IQSEC1, DNASE2, TTYH3, RAB34, PSCA, ACTC1, STOML1, SLC12A3, ME3, HPS4, PROM2, ZNF710, ACVR1, CCL11, LRRC17, ZC3H12A, SLA, DAG1, FUS, RPS6KA1, SLC4A2, FADS3, BIN1, PSG3, TGIF2, ZNF564, ATG2A, CXXC5, SULF2, RFTN1, PSD4, DMPK, FOXO6, BCOR, BABAM1, LIMD1, LOXL2, NTF3, PRELID3A, SMG6, RANBP6, LAD1, RRP1B, TSPAN10, RAB12, NHSL2, OLFML3, SH3BP2, NAP1L4, TENT5B, GTF3C5, GNAI2, NHSL3, SPACA9, ADTRP, NECTIN1, ATP6V0A1, MAPKAPK2, MRPL52, PRELP, ZSCAN25, LLGL2, NAT14, TRMT5, FHL1, TSC22D1, CHCHD4, EIF6, ZNF93, DOLPP1, COASY, UGT3A2, TASP1, CRIM1, LAMB2, PDP2, CDC42EP2, CCDC85C, ZBTB18, PYCARD, USP43, SPON2, PLXNA3, MOSPD3, TMEM237, DLX4, PDZK1, TRMT44, LRP5, ADARB1, RAMP1, KPNA2, ARNT2, NXNL2, NRP2, TOMM20L, CELA1, RAB1B, ABCA4, TLCD2, TNFRSF11B, TJAP1, TENM2, TMEM40, RARA, RASAL1, SEMA3E, H2BC17, EHD1, POLR3G, NACC2, HSPG2, ADGRB2, MFNG, RIC8B, NDRG2, ZG16, TXN2, DNAJC1, TRIO, FBLL1, C13orf46, SLC38A6, DOK4, ARHGEF17, MICALL2, TNPO2, QRICH1, HOXC13, ARHGEF10L, NLRC5, MORF4L1, MICAL2, FCHSD1, DHPS, MAN2B1, PANX1, SHROOM3, PKD1, THY1, ACOT11, SLC7A4, TNS2, JUND, CD81, POLA2, ZNHIT2, ZFTA, PDLIM1, FGGY, CEP85L, ACY1, SFXN4, ST3GAL3, ANKUB1, NAE1, RAB36, C1QL1, TERF2, BTBD3, IL7R, RASGRF1, SLC9A8, GRAMD1A, TMEM259, RGS3, FEZ2, FBLN2, ADAMTS5, NREP, RNPEP, HERPUD1, TEAD1, TGFB2, ENAH, ST6GALNAC1, CYTH2, PAPLN, CAND2, WDPCP, PCMTD2, FZD7, MYH9, GIT2, ABCB8, EPB41L1, MMP17, CCL2, EIF4B, IL11, CNNM1, SSUH2, TMEM255A, GPRIN2, TCOF1, HS6ST1, NDUFC1, CCDC93, DCDC2, DSE, SUPT4H1, MYLK, H3C2, OS9, ESYT2, GTF3C4, LRRC57, CA11, COL4A2, PTPRQ, ARL4A, FAAP100, ABCA7, UBTF, POLD2, SGCA, LIF, UBE2QL1, MYO7A, INSR, CPZ, PPT2, PSG6, IFFO1, VCF1, SUCLG2, MTHFD1L, ATP5MC1, CD34, CYTH1, LIMA1, FBXW8, PLEKHO2, EIF5A, UACA, MTSS2, ELF3, GDPD5, SORBS1, CHST3, KRT8, RNF214, ACTN4, BCL3, ITGB4, BMP4, RAB11FIP1, MRC2, CBR3, OXTR, THBS2, RREB1, UQCRC1, HTR1D, NBEAL2, RIN3, WDR6, PROCR, FRMD6, ASXL1, PTPRC, SNRPN, TMEM97, PPP2R5B, ZBTB1, POFUT2, ANKFN1, ANXA5, SDC2, ASAP3, MRPL49, H4C5, CCN1, METRNL, PRR5-ARHGAP8, HOOK2, EGF, MUC22, ADAMTS2, ADAMTSL4, NFATC4, CAPN5, MYO1C, SMAD3, CTTNBP2NL, MED15, CAP2, PRSS23, GULP1, PBRM1, MAGI1, SSC5D, ABHD12, HOXC4, MAGOHB, NGF, BMP5, PRDM11, TAGLN2, APP, PDE6G, TMEM43, SOCS3, SYDE2, NOL4L, LDAH, NQO2, LDHA, BPI, COL18A1, SEMA3B, NCOR2, PKP2, GPHRA, SYNC, WNT10A, ADCY6, ZFPL1, CAVIN2, NFAT5, ZNF782, PRKCA, FOXP4, DEPP1, PLAC8, TSFM, PTPA, FAM89B, CDA, BMP1, SLC12A8, ACTA2, HIC1, NHERF2, H1-5, RPS14, ACSBG1, ENTREP1, THAP9, CD7, ANK1, CARS1, ZBTB17, LITAF, ZBTB47, USP13, ADGRG6, COL1A1, PLEKHG4B, ATP5PD, ADAM33, P4HA2, MAP3K11, SPP2, TAGLN, STING1, TMEM150A, TEAD3, CDC42EP3, PKDCC, KIRREL1, AOPEP, LOXL1, POLR1A, HPD, SNTA1, IL17B, HPS1, BRD4, OSGEPL1, BRMS1, PDE5A, SAMD4A, MDH1, SIRPB2, CDC5L, DNMT3A, KBTBD6, STX12, LSP1, PHACTR4, H4C13, SHROOM2, TRNAU1AP, CDC25B, ZP1, NT5DC2, GEMIN6, MYL9, KDM1B, COL9A2, SMARCD3, KLC2, CDKN2B, GYG1, CHD3, GSN, SYNPO, SLC22A4, HRCT1, DNALI1, CDH1, SRSF2, PSG1, TUBB6, ARL16, FBXW9, NKX2-3, SAMD13, ITGB5, SPRYD3, TMEM8B, MBD2, H2AC4, SERTAD1, SMAD6, RIN1, LRRC74B, MRPS10, CCZ1, MXRA7, MEDAG, MAPKAPK3, UGGT2, MIDN, KLRK1, CIRBP, TPM4, REEP2, BEND3, FAM110A, FSTL3, RNF24, RPL5, NFKBIA, PDGFRB, DDX19A, TMED5, NES, BAG3, H2AC6, NPLOC4, HAUS7, HAUS2, ITPR2, RTP3, EXOSC7, SHISA4, SPEF2, TACSTD2, TSC1, MAN1B1, JUNB, TCF7L1, PLEKHG3, TGM1, PTH1R, TM2D2, FLYWCH2, UCK2, SEMA5A, PCOLCE, H2AC21, C1orf116, TPM1, EIF3F, PLIN5, EPB41L2, ATOH8, SUSD1, RARRES1, MYADM, CCDC137, MPP2, MYO18B, BCAP31, MAP3K14, P3H1, TWSG1, KRT3, ANXA3, BCDIN3D, FBXO34, KDM2B, KCTD11, LPCAT2, BAHCC1, DCBLD1, MYL6, NARF, H2AC20, IGFBP7, CISD1, ARID5A, GPR87, KCNIP3, SSBP3, CDC42BPG, CUL9, SPTBN5, PHLDB2, NIN, PRKD1, RUSC1, IGFBP5, UQCC1, FAM167B, SNAI1, NDUFS5, CARS2, EMP2, PTGER4, GPR108, PBX3, SULT2B1, GRIN2A, ATP1B1, TUBB2A, CDC42, PLEKHG2, SAPCD2, CAVIN1, LMBRD2, FBXL14, MRPS6, EBF3, KISS1, RARS1, CABCOCO1, PREX1, SKP2, IDS, LAYN, CDH5, KLF9, ARHGEF40, CARD10, FHIP1A, ACKR3, GABBR2, MTRF1, ODF2, GFI1B, C1orf52, TNFAIP2, TSPAN9, PLAGL1, HIKESHI, ENO3, CNN2, SLC6A7, DGKD, NIP7, NEURL1B, CCNL1, SPECC1, CDK5, ATP23, TSEN15, MNAT1, TUBG1, ZNF792, TSPAN2, GPC1, SYVN1, DAAM1, CDYL2, BMPER, KRT7, RUNX1T1, CYP4B1, SLC9A5, CAMK2N1, GPR161, H1-2, KLF7, TIMP3, LCK, SRSF7, PLCB4, CCDC80, CDH3, MAP4K1, ABCD1, GNG12, PMS1, AGAP2, SMPD3, UBL7, PALS1, UPP2, LMO4, LIMS2, FAM50B, ASIC1, H2BC11, LOXL4, UNC93B1, FST, PML, PCBP4, MEST, ALOX5AP, GPATCH4, ATXN1, TUBB2B, ZFP36L2, KRABD3, PXK, WDR81, LIMCH1, RTL9, MGARP, GGCX, ARAP3, SELPLG, SMIM30, UAP1L1, NANS, SERTAD3, PTCH1, ACTN1, ST3GAL5, BCAR1, MPP4, TCN2, UBR4, PRR5L, RPL26L1, DMWD, WWTR1, PPP2R1B, FXR2, ZNF592, BID, MGLL, VPS53, TMEM165, SLC41A3, IFNGR2, ERGIC1, FGR, ARHGEF7, PPM1K, TTC32, MFSD11, SERPINH1, NEK6, DRAM2, TP53I11, INSYN1, DGAT2, CD68, SLC12A9, CACNB3, RNF150, STARD9, SLC35E4, TRIM58, TFR2, ITGB1, EPHB4, IRF1, TMEM222, ZFP36, POLR2A, LINC02798, LMOD1, APLN, GADD45B, MMP2, XKR6, CDK4, EDN1, AK2, NANOS1, TRPM1, NR3C1, ERCC6, ZBED4, RTF2, PIM3, EDN2, CALD1, PMEL, ZNF253, AMFR, ZMYM6, HEG1, DDR1, FGFR1, H4C1, GIMD1, TNFSF13, DENND2D, CETP, SERP1, SAP30BP, RIPOR3, EXOC3L4, PDLIM4, CDC42BPB, VAMP5, AKAP5, FBXL7, RPL10A, INSM2, COL7A1, AZIN1, CLU, SLC35G6, PIK3CB, FLNB, SH3GL1, DUT, OR14K1, PRDX2, ANKRD13A, IFT122, TNNT2, TRAF4, ADORA2A, ODAD2, SARM1, SACS, TBC1D1, MYO15B, KDF1, FASTK, GTF3C1, FEN1, TNFAIP1, CDH4, H2BC3, MEGF6, COL15A1, CRELD2, SLC2A2, IER5L, TRPM8, NABP1, DRG2, WDR18, SPTB, MYO18A, NKTR, PSMG4, DAGLA, IFT20, SPIDR, PUM3, VAC14, KLHDC8A, POLK, JRK, CTBS, ZNF703, CYFIP2, EPS8L2, KCNMA1, HMGXB3, PREPL, TOP2A, VPS51, CBX7, ABCA1, B4GALT1, H3C11, ARHGDIB, WSB2, HIVEP3, DRC10, HOXC8, PRKCD, KIF25, TCN1, KCTD10, HEXIM1, MYH10, WNT5B, NT5E, CSF1R, BRD3, H3C3, NDUFA12, ELOVL5, DKK3, H2AC7, S100PBP, CDK2, SDR42E1, ANKRD34A, EPS15L1, SEPTIN9, CARHSP1, PCNX3, ATP6V1B2, SLC35B2, INKA2, SPACA6, SRF, CHI3L2, TWIST2, L1CAM, KIAA2012, WBP1L, GNAO1, ZSWIM4, FZD2, PPM1D, GALNT2, SERTAD4, PRICKLE2, H2BC7, FHL2, ETV6, GNG5, CHKA, TNNC1, SEC14L1, PKD1L2, NCOA3, EGR1, USB1, PSD3, ANKRD33B, GSE1, ADAM9, ACTG1, FOXS1, DEAF1, NPPB, EPHX3, PLXND1, MCMBP, P2RY6, WNT5A, FAS, USP19, LSM4, BIN3, FAM114A1, TRNP1, H3C12, DDX41, CDKN1C, BAHD1, EHBP1, SAC3D1, TNK2, CDON, ENTREP2, TM4SF18, USHBP1, COL5A3, UBE2H, COL12A1, CSNK1D, SNN, ZCCHC24, TMEM94, FAM107A, NDUFB10, CISH, TTC28, POLR3GL, IFI6, CCL7, MME, SORBS3, H3C4, EGR3, PLEKHG4, LRIG1, MTHFD1, EPHA2, CMTM4, SBF2, ALDH3B1, PGPEP1, WWC2, RAI14, TSKU, ATG14, ROPN1L, MRPL33, CDC42EP4, PPP3CA, TNFRSF8, NPR3, SLC2A1, SREBF1, ARHGAP33, GFRA1, SPTSSB, TRIP10, B3GNT9, ST3GAL4, SOX15, C6orf132, FLI1, PES1, IL10, BOLA1, XXYLT1, C1QTNF6, KIF3C, TPPP3, AP3S2, ENTPD6, MYLIP, CRAT, FHL3, PTMA, SIPA1, DIO2, PSG2, H2BC4, TPCN1, ZBTB25, MMP15, HOXC6, CAPN1, MTF2, C4orf36, H2AC11, MMP14, ZNF683, ANAPC13, TM4SF1, SEPTIN4, SEMA7A, PCDHGB6, HEMK1, TBC1D22B, LRTM1, RALGDS, PDHB, DENND2A, MAP4K2, DEK, RASSF4, HMG20A, GPSM1, CCAR2, GPX2, PRKCH, TMEM256, CD82, TNS3, ACOT7, CHN1, H2BC5, FHOD1, STBD1, ZNF385A, FBN1, CACNA1H, IER5, RNF181, JADE1, DIAPH1, MED12L, HEATR9, TEAD4, WNT7A, MITF, EIF2AK3, H2AC17, STX11, PLCXD2, ERMP1, SYS1, H2BC21, PRRT1, WFDC3, THEM6, NBPF3, NCKAP5L, ITGA5, NARS2, KANK2, CEBPD, C11orf24, CTDSP2, DAAM2, TSPAN18, ING1, KLHDC8B, RER1, NUAK1, ADA, MOV10L1, DIPK1A, RAD23B, AHDC1, CREB3L1, RITA1, SIRPA, RAB42, TP53INP2, DDAH1, SLC7A1, SH3RF3, PTMS, NSFL1C, FNDC3B, OSBPL5, FAM8A1, SELENOT, COPS4, JMJD6, ARHGAP26, LYPD1, SIX4, IGF2BP1, SIRPB1, VASN, VTN, SORL1, ZNF30, TNS1, COPS7A, PSG7, DOK3, CC2D2A, SORT1, PPM1J, BEAN1, DDX27, PIGU, MPO, SAMD9, CALHM4, METTL1, PATE2, TSC2, BGN, LRRC75B, TRAF7, APBB2, AQP5, SPDYC, MB21D2, H2AC16, ZBTB4, CYB5A, TSSC4, CEPT1, KRT18, TMEM258, CCDC14, NUAK2, RHOC, POC5, SLC4A3, CCDC25, EHBP1L1, CDH2, MATCAP1, CMTM3, H1-4, SLC6A11, FCHSD2, SH2D4A, ALDOC, CD276, CRISPLD2, ISG20L2, IGF1R, SECTM1, CD248, LRRC15, COL1A2, IMPA2, SEC11A, SEMA4B, CLEC3B, CEP78, ABI2, AGAP3, IRX3, COL5A1, CACNG4, SLC16A3, CCNA2, KIF3B, HSF2BP, NINJ1, SLC6A6, DNAH6, ERGIC3, KCMF1, NFKBIE, SPEG, BTBD2, MYL6B, KAZN, ARID5B, TNC, SSBP2

Column: 41419_2024_6773_MOESM8_ESM.xlsx-Cistomes_H3K27ac_DOWN-antibody
Genes (42): YAP1, RXRA, NR2F2, EP300, HAND2, ZNF462, GATA2, NR3C1, CSDC2, AR, TCF12, CREB5, CASZ1, CHD7, SMARCA2, YY1AP1, MYOG, PGR, BRD4, ESR1, BNC2, MYOD1, GPS2, SMARCA4, TEAD1, KMT2C, VDR, SMAD3, DNMT3B, ARID1A, NEUROG2, SNAI2, SMARCC1, MED12, EZH2, SMAD4, GLIS3, TWIST1, BMAL1, MED1, TFAP2C, TEAD4

Column: 41419_2024_6773_MOESM9_ESM.xlsx-O-GlcNAcylated_TRs-TFs
Genes (156): ZFP69B, SMAD4, ZNF687, GLI2, PIAS1, TBX2, ZBTB20, GMEB2, ATF7, ZSCAN12, FOXJ3, TCF7L2, CREB1, NRF1, TEAD1, RREB1, ZBTB33, NFAT5, MEIS1, TEAD2, HIVEP2, FOXO3, ZNF621, ZNF709, BNC2, ARID5B, GABPA, RFX7, JUND, EGR1, TOX4, PRDM15, TFAP2B, ZNF571, ZNF609, MLXIP, PRDM10, USF2, SRF, SP2, ZNF143, ZNF76, ATF2, SIX4, FLI1, CIC, KLF3, NFIB, ZNF331, MNT, FOSL2, NFRKB, MEIS2, HIVEP1, MEIS3, ZFP14, MBD1, TOX, TEAD4, ZHX1, GMEB1, TCF7L1, ZNF540, NFIC, PBX3, FOXP4, ZNF471, NCOR2, ZFP28, MAZ, TFAP2E, ZHX2, FOXK1, CUX1, RBPJ, NR3C1, RUNX3, SMARCA1, TCF12, KLF12, TFE3, ZNF281, FOXK2, NFIX, CLOCK, RXRA, GATA4, USF1, MAFG, NPAS2, ZNF568, MAFK, ZNF121, MEF2D, ELF4, TOX2, ZNF880, RFX2, POU2F2, ATF1, NFYA, KMT2C, ZNF791, NFYB, SP3, NFYC, TFAP2C, SREBF2, SP4, ZNF519, TFAP2D, MEF2A, ZNF624, MLLT10, TSC22D2, ZHX3, MIDEAS, HOXC9, ZNF420, AHCTF1, RFX3, ZNF555, ZNF778, TFEB, ZNF582, TOX3, TCF4, NFIA, ELF2, RUNX2, ELF1, MITF, TEAD3, NCOR1, ZFP64, ZBTB4, TCF3, ZNF570, KLF4, ARNT, ZNF532, ADNP2, TFAP2A, POU2F3, ZNF546, RFX1, MEF2C, ZNF454, ZNF529, KLF5, RUNX1, RFX5, JUNB, FOSL1, FOXP1, POU2F1

Column: 41419_2024_6773_MOESM9_ESM.xlsx-O-GlcNAcylated_TRs-CFs
Genes (92): EMSY, TAF9B, TLE3, GTF2A1, EYA3, CREBBP, TLE1, DAB2, CDK13, BPTF, MED12, SRCAP, SS18L1, RBFOX2, LDB1, NPAT, PLRG1, CHD6, KMT2A, NOTCH2, NCOA6, KDM3B, TLE4, LIN54, RAI1, MED23, MED15, EPC1, BRD4, IRF2BPL, PICALM, TAF6, NUP98, CSNK2A2, LOXL2, SSBP3, CNOT1, SMARCA2, NELFA, MED25, EPC2, SPEN, BCOR, TLE2, CDK8, BRD8, WWTR1, SETD2, SAP30BP, MED14, HCFC2, KDM6A, WAC, ATF7IP, PHF12, TCF20, BMI1, CDK9, SUPT6H, CCNT1, LRIF1, PHF21A, ZNF638, ZMYND8, TSG101, SAP130, PBXIP1, BRD2, PML, MED13, NIPBL, SSBP2, SETD1A, CCNK, KMT2D, GPS2, CNOT2, SUPT20H, MED12L, EP300, MED1, YAP1, KAT6A, PCGF2, MLLT6, DOT1L, PHF2, TCERG1, EP400, TAF9, YEATS2, TAF10

Column: 41419_2024_6773_MOESM10_ESM.xlsx-Oligonucleotides-Gene_symbol
Genes (12): BNC2, YAP1, FBF1, COL1A1, OGT, TEAD4, TBP, ACTA2, ANKRD1, PPIA, COL1A2, COL3A1
